Paper: PMC4347882
Source: Rummagene, which extracts columns of genes from supplementary tables. Genes are given as human symbols even where the study used another organism, and not in the table's order.

Column: v1.xml-Table_1-Gene
Genes (16): USH2A, CNGB1, RP1, CDH23, PDE6B, NPHP4, IMPDH1, LRAT, MYO7A, CACNA1F, PRPF31, RS1, VPS13B, PHYH, CLRN1, ABCA4

Column: v1.xml-Table_2-Gene
Genes (14): RPGR, IMPG2, PROM1, CERKL, BBS1, CHM, CRB1, SNRNP200, PDE6B, ABCA4, USH2A, PRPH2, PITPNM3, RP2
